Paper: PMC10035402
Gene lists read by software from the paper's tables and supplementary files (Rummagene). Names were converted to human gene symbols, whatever the organism studied; row order is not kept.

Column: crc-22-0149-s01.xlsx-LCC_Pan_Cancer_Panel_V1-gene_preferred
Caption: We evaluated 115 tumor biopsies from 32 patients (Table 1) using our cancer panel (**Supplementary Data S1**)  Spreadsheet of pan-cancer panel gene composition, with citation codes  Click here for additional data file
Genes (749): H4C5 ATR KMT2A AKT2 TNFRSF14 RAC1 PARP4 PLB1 EHMT2 FLT1 MYB RBM28 APOL2 ATP5F1B SLC44A3 MMP9 ING1 NOS3 FLG NBN NTRK1 NRP1 XRCC3 HSP90AB1 PALB2 PIK3R1 APC EPHA2 AR HFE MYC DNA2 LRIG2 XPA ESR1 GNA13 MYO1B SOX9 FOXQ1 IRF6 FHOD1 H2AC17 BARD1 PIK3CB TLR6 SDHAF2 ENO2 CDH17 RAD54L MYD88 ZNF292 C3orf70 MXRA5 RAB42 COL6A3 ERCC3 RPL5 SETD2 BLM XRCC5 NBPF1 TNF PRKCA RIT1 SLC1A3 QKI ITGA4 FRMD4A INPPL1 CYLC1 ZRANB3 RAD51D EME1 ABCB11 MUC16 XBP1 PARPBP PTEN EEF1A1 COXFA4L3 NADK HLA-B FASN RAD21 MAP4K3 TENT5D NRAS MSH3 EDAR HSP90AA1 ALPK2 CDK4 CDH11 CCNE1 VWF SESN3 NPNT TP53 ATRIP BCORL1 GNAI2 NUP210L TGFA SRCAP EDNRB ARID1A PRDM1 SOX17 CARD11 IWS1 BMPR1A FANCA PPP2R1A ERCC2 DPP4 EYS ERCC4 HELQ CEACAM5 NOS1 TPX2 FANCM KDM5B LIMCH1 USP9X IRF4 SMARCC2 CTTN BNC2 SMAD2 KLF5 CD82 SELP NCOA3 DNAH12 CREBBP PTPRC WAS RPA2 PLCG1 PTGS1 TP63 EPCAM CDH1 ECPAS ITPKB SEMG1 PTGS2 XPC DPF2 GPC6 MAP2K1 HIF1A ACTL6B CA9 CBLB GFAP NAA25 RNF43 TGFBR2 COL5A1 PDGFRA ZNF620 POLH FAN1 NOS2 CYLD RAD54L2 CDK12 FAH IGF2BP3 RHOA PIK3CA FAT1 MAPK1 KIAA0586 WDR12 TCF12 CUL1 TENT5C BABAM2 CSMD3 EXT1 RMI2 PAX6 CEP76 SPEN DICER1 SPOP XRCC2 EPHA3 FSIP2 MTAP IPO7 TBX3 A2M PLCG2 CDKN2B DNAH10 MMP14 ALK DNAH17 EME2 CASP8 MITF CHRD MUC17 BAP1 SMARCE1 RASA1 LCTL FOXA1 U2AF1 NOTCH2 POU2F2 GNAS ADGRA2 STAG2 MAD2L2 ARID1B RXRA KCNN3 EIF1AX SIRPB1 EPHB6 APAF1 NPM1 CDK6 RPA4 TTLL9 KDM6B ELF3 DOCK2 PIK3CG RECQL4 SYNE1 EZH2 SDHC EZR CHEK2 NEB ARID5B BCOR IL2RG PDAP1 ADNP RUNX1 COL18A1 DMBT1 NFE2L2 PAIP1 DIS3L2 DDB2 CCNB2 DNMT3A MAP3K21 ERBB2 RAD51C TCP11L2 ACAN TDRD10 EMSY LIFR TXNDC8 MPO MRPS31 PBRM1 SMARCB1 NXNL2 EIF4A2 KDM4B TYRP1 EGFR SBDS STK11 RMI1 MSH2 MME CTSS BRINP3 BRAP STAT3 LARP4B NBL1 OGG1 MAP2K4 RPS27 HGF LGALS1 TXNIP DIAPH1 KLHL8 SUFU ACD COL12A1 AOX1 SUCLG2 RAB40A SRY DDX3X ERBB3 SLC2A3 NCAM1 TOP3A H1-2 MDM2 GJB2 B4GALT3 MACF1 SERPINB8 MMP11 RTEL1 ERBB4 FAT3 REV3L CNOT3 KRT15 SLITRK6 IDH2 SERPINA1 H2BC5 PRKAR1A CLDN8 RPS15 CNGA4 CHD4 BTG2 RHEB MUTYH FLT4 GUSB SOS1 PTPRS MEDAG POU2AF1 LRRK2 ZNF28 VPS13A TRIM37 CNOT9 POLE KDR XIRP2 IGF1R HDC SDHB IDH1 BRCA1 GNB1 COL6A5 KDM1A FOXA2 CDKN2C JUP CHD8 NLRP3 H3-5 EXT2 PRPF18 IRF2 RSBN1L RBMX SOD2 CDH3 TAF1 DNER HRAS SDHD CBL SLC25A13 ACVR2B GATA2 RPA3 HDAC4 NDUFB9 ST3GAL6 IL4R TAP2 MUS81 GABRA6 CAT SETBP1 EIF2S2 MBD1 CDC73 TDRD15 ITGAL CNKSR1 ASPM GIGYF2 GPC3 ECT2L MLH3 ASXL1 CD70 FAP BCLAF1 RAD50 CCND1 PTCH1 NCOR1 HMBS INIP TNFAIP6 MSR1 SLC9C2 SLC26A3 FANCI VEZF1 PCBP1 B2M CUL3 MTOR SIN3A CYP2E1 ZNF471 AGO4 MYH6 NF1 ESR2 XDH CDKN1B HLA-A TMEM216 ZFP36L1 TGFBR1 STX2 EPHB4 TAP1 UROD GLT8D2 MGA COL9A2 SOHLH2 RB1 SEPTIN12 EYA4 ABCC1 CDC27 NFE2L3 MUC6 ALKBH6 EGR1 BMP6 DCTD PRDM2 RECQL5 SLC4A5 TENT4B KIT DOCK8 VHL PCDHA1 KRAS METTL14 ACVR1B TRPA1 ELANE DKC1 ZDHHC4 SMC3 TMEM127 RAD51AP1 KIF13A FLCN MAX EGR3 CADM1 GBA1 ATRX ARID2 FAS BUB1B MTHFR EGF INTS12 HCN1 TBC1D12 MSH6 EMG1 FLT3 DDC BRCA2 XRCC1 CSDE1 F5 AXIN2 PPM1D TG WHR1 KEAP1 CIC CCND3 FANCF CDKN1A MRE11 TMEM63A MYCN TNFAIP3 TCERG1 SEM1 LZTR1 MUC5B DPYD HSPA1A MIER3 SMTNL2 FBXW7 BACH1 EPPK1 BRIP1 ATAD2 FRMD7 SGK1 NSD1 CD1D PCED1B TBL1XR1 FANCB MED12 SH2D1A SOD1 CEBPA MUC5AC FGFR3 PRX CILK1 NOTCH1 KMT2C DDX5 UIMC1 FANCG WRN CLCN7 IL33R ZNF91 ASXL2 RAD52 MVP GREM1 GPS2 MKI67 ZBTB20 SDHA KAT2A KRT13 FANCE KNSTRN PRSS1 LMAN1 CACNA1E CP SETDB1 OTUD7A CTNNB1 EXO1 ZNF483 ACVR2A MLH1 PHF6 ZNF217 CUBN BTNL3 ACTB RECQL GNPTAB ADH1B THBS1 SMAD4 MORF4L1 POLQ MORC4 GPI TERT AJUBA AFDN RET UBE2NL ALDH2 KDM5C ZNF716 MYOCD ELOC FBN2 TRAF3 AZGP1 SLC6A3 PPM1J HNRNPK CREBZF GOT1 TRIM23 MUC4 BRAF CTSD CBFB CDKN2A CTCF WT1 HPD ARHGAP35 FANCL AMER1 TET2 BCCIP CCNQ RNF111 ANGPT1 CUX1 FZD3 MECOM WASF3 ANPEP SIRT4 PGR NAV3 PTPN12 KRT5 CPD DAPK1 CYP4B1 PDYN MED23 PTPN11 ICAM1 ZFHX3 FGFBP1 LRP1 TRIO RPA1 SACS TSC2 PPP6C SAV1 FGFR2 TLR4 MAP3K1 PDCD2L KEL PTPN23 PREX2 H3C2 PCLO SWSAP1 NF2 FUBP1 RCAN2 MAP7 PTPN14 DLC1 RBBP6 SMARCA4 SDK1 SYCP3 KDM1B RAD51B ITGB7 TSHZ2 TEK NTN4 EZH1 KMT2B DOT1L ZFX POLD1 ABCB1 GRIA2 ITK ANK3 VCAM1 RHOB ABCD1 ACO1 RNF168 DCC HLA-DRB1 RAPGEF5 NIPBL TSC1 FANCD2 SMC1A CIMIP2A DMD CCDC6 MMP2 PMS2 XPO1 AXL FOXP1 AKT1 MVK SF3B1 TSHZ3 RPS2 ERCC5 REV1 RAD54B OMA1 MEN1 CD79B ATM HMCN1 LRRC37A3 PHOX2B EP300 SRSF2 RBBP8 RBM10 CUL4B IL7R FAT4 FH CLIP1 AXIN1 KMT2E ZMYM3 TP53BP1 TCF7L2 CCDC28A MET ZNF703 FANCC IMPG2 DIS3 OXA1L LAMA5 HYCC2 ODAM MAPK8IP1 KRT8 SNX25 GATA3 COL7A1 NKX3-1 H1-4 PPIAL4G ERCC1 ZNF180 ARMH3 FEN1 RO60 KMT2D NKAP GLI1 MYT1 PIK3C2G RPL22 KDM6A RHBDF2

Column: crc-22-0149-s01.xlsx-LCC_Pan_Cancer_Panel_V1-hgnc
Genes (749): ZFX BTNL3 CSMD3 TMEM63A MAP3K1 KDM6A RBM10 WT1 MMP9 SAV1 HMBS CDK12 OTUD7A VPS13A CCNQ ZNF620 SDK1 CD70 ANPEP COL7A1 ALK SIN3A STAG2 LMAN1 RAC1 MYC PIK3R1 MAP2K1 ADGRA2 FOXA1 ERCC5 CTNNB1 GLI1 ARID1B COL6A5 RAD54B DCTD FANCI JUP TBC1D12 TTLL9 DNMT3A SMARCE1 CREBZF TXNIP TGFA VWF IRF6 CYP2E1 CTSD AFDN WRN CTSS XRCC1 APC XPO1 TERT APAF1 CA9 SMAD2 XPC ABCB11 H1-4 WDR12 GNAI2 ODAM CAT MME LRRK2 KDM5B CIMIP2A COL9A2 RPS2 CILK1 CUL3 ATP5F1B ACTL6B MRPS31 ARMH3 NOTCH2 AZGP1 B4GALT3 REV1 TRIM23 POLD1 CDKN2C SEM1 SOHLH2 ZFHX3 FRMD4A TGFBR2 AXIN2 CLCN7 TCP11L2 SMARCC2 HDC BCORL1 CDH3 KRT8 DPF2 FUBP1 BCLAF1 TENT5D CDKN2B SDHB FLT1 HMCN1 INPPL1 BNC2 PIK3CG MDM2 EDNRB KRT13 TNFAIP3 EPHA3 SEPTIN12 CDK6 CNOT3 COXFA4L3 CD82 NSD1 VHL TCERG1 FBXW7 IL4R MYT1 ECT2L PRKAR1A NOS2 DKC1 SNX25 CDC73 NF2 DNAH10 ACTB MAPK8IP1 CHEK2 ACVR2B RAPGEF5 CDK4 PCBP1 HYCC2 CYLD ITGAL ALPK2 THBS1 PPIAL4G CTCF MMP2 TSC1 FAT1 ACAN LCTL TYRP1 EGF NF1 TCF12 EIF1AX PDGFRA NBL1 IL2RG KLHL8 CD79B CP CHRD MTHFR CCND1 RHBDF2 DIS3L2 SOX17 TDRD15 MSH2 RAB42 ABCB1 GOT1 UROD TXNDC8 TRPA1 ZNF28 VEZF1 MMP11 H2BC5 NOTCH1 MYB MAX BUB1B KDM1A MET KMT2E C3orf70 CASP8 RHOB CSDE1 H3C2 CCND3 SLC4A5 KDM6B MAD2L2 TRIM37 FOXP1 EGFR GPC6 SMTNL2 EGR3 SYCP3 RTEL1 VCAM1 PRX TGFBR1 MEDAG FH SMC3 PTPRS PMS2 KDR TMEM216 MUC16 PCLO MEN1 RAD50 GNA13 XRCC2 MYH6 XPA DICER1 BARD1 KNSTRN EZR NPM1 FANCF SH2D1A PDCD2L FASN FAS BLM BACH1 APOL2 PCDHA1 MECOM GUSB CDH17 FRMD7 ANGPT1 NDUFB9 NKX3-1 SACS MUTYH BTG2 SELP MED12 HLA-B PIK3CA FANCD2 MRE11 HIF1A FANCL PTPN11 MYOCD TNF CARD11 ELOC TRIO TSHZ3 EZH1 FAN1 CDC27 IPO7 FLCN PCED1B NEB PPM1D ESR2 KLF5 NTRK1 FEN1 MSH3 PTPRC HLA-DRB1 PPP2R1A MAP2K4 TPX2 STX2 GNB1 ZNF703 CEBPA OMA1 PIK3C2G EPCAM ABCD1 DPYD KDM5C RAD51D MIER3 ACO1 CUL1 CYP4B1 FANCE EPHA2 RAD54L2 BRINP3 LARP4B EMSY IRF4 RNF111 KDM1B TBL1XR1 CBFB TP53 TP63 TENT5C ASXL2 SLC25A13 NBPF1 TET2 ZNF716 HPD CUX1 ANK3 DIS3 ZNF91 F5 RECQL4 PAIP1 MAP4K3 H4C5 FGFR2 DMD CCDC6 RBM28 MYD88 SERPINA1 SESN3 PLCG2 FGFR3 GABRA6 DPP4 COL6A3 POU2F2 RUNX1 RNF168 DCC HSPA1A BRCA1 NIPBL ZDHHC4 ATRIP CCDC28A NTN4 TENT4B ITGA4 RBMX EPPK1 AXIN1 CTTN PHOX2B PTEN IL33R BRIP1 RPA3 XDH RMI2 EME1 NADK EGR1 IL7R CDKN1A EDAR RXRA GNPTAB NUP210L IWS1 HSP90AB1 ATAD2 ZRANB3 DDX5 TAF1 PTPN14 RCAN2 TSHZ2 PLB1 RPS27 A2M FANCB KMT2D FANCM GPC3 ST3GAL6 AR PTGS1 TOP3A HFE KDM4B KRAS SOX9 ERBB3 MVK KIT KMT2A EME2 DNA2 TAP1 PLCG1 IGF2BP3 ELF3 ZNF483 CBL PDAP1 SOD2 EMG1 GREM1 SLITRK6 MITF MUC5AC CDKN2A RNF43 CCNB2 KRT5 PREX2 ENO2 GPS2 CLDN8 REV3L ERCC3 TLR6 ERCC4 DDC FBN2 BCCIP NRAS ZNF292 MLH1 ZBTB20 ACD PARPBP SEMG1 DNAH12 CLIP1 SUFU DDB2 PBRM1 LGALS1 CUBN MORF4L1 TMEM127 EXO1 CEACAM5 EXT1 SUCLG2 LRIG2 SWSAP1 ICAM1 PDYN RPL22 PPM1J ZNF180 MVP BAP1 SMAD4 RPA4 GPI MORC4 GBA1 KCNN3 RAD51B NKAP FHOD1 MAP7 MXRA5 IRF2 MPO SPEN MBD1 B2M WHR1 SIRT4 PRSS1 MUC6 RBBP6 DMBT1 WASF3 KMT2C SLC2A3 CEP76 CCNE1 FAH MED23 XIRP2 NCOA3 HDAC4 KAT2A LRRC37A3 NAV3 NOS1 GRIA2 EZH2 EYS EXT2 ADH1B LIFR SLC26A3 H1-2 EPHB6 ERCC1 ZMYM3 SPOP MSH6 ECPAS LIMCH1 XRCC5 USP9X PTPN23 FZD3 FLT3 RAD51C POLE OGG1 SRSF2 KEAP1 CREBBP NLRP3 NBN BRAF U2AF1 IDH1 KMT2B MSR1 ARID1A EPHB4 PTGS2 FAP MAPK1 FAT3 SDHAF2 DAPK1 PARP4 RIT1 INTS12 STK11 CNGA4 GJB2 PRDM2 ABCC1 MUC5B CDKN1B RPL5 GLT8D2 AKT2 CPD SLC44A3 SETDB1 GATA3 DIAPH1 PRKCA ATR ITK SLC6A3 AMER1 POLQ GFAP XRCC3 ASXL1 LAMA5 HGF UIMC1 ELANE RSBN1L ERCC2 RASA1 RBBP8 PGR ARID2 SDHC EIF4A2 SGK1 BMP6 RPA2 STAT3 SETBP1 BRCA2 MUC4 NAA25 PALB2 RMI1 ATM KIAA0586 ITGB7 HNRNPK AGO4 FAT4 DLC1 DNAH17 MTAP CADM1 NXNL2 RAD51AP1 SMARCA4 ERBB2 DDX3X BMPR1A COL18A1 FANCA RHOA FOXA2 RB1 FGFBP1 FANCG SBDS KRT15 ERBB4 NFE2L3 HCN1 CDH1 TRAF3 SRY SMARCB1 HRAS GNAS POU2AF1 FLG COL5A1 CUL4B COL12A1 CHD4 AOX1 AXL H3-5 OXA1L EHMT2 TBX3 CACNA1E TEK DOCK2 IMPG2 FOXQ1 EP300 NCOR1 PTPN12 TG RECQL5 SETD2 CNOT9 TNFAIP6 SLC1A3 SRCAP PRPF18 TNFRSF14 INIP POLH NPNT TCF7L2 IGF1R RECQL EYA4 GATA2 CD1D XBP1 MKI67 WAS ADNP RPA1 ITPKB IDH2 CIC HLA-A SOD1 ACVR2A RAB40A ACVR1B MACF1 TP53BP1 CBLB AKT1 PPP6C MUC17 TSC2 PTCH1 HSP90AA1 SERPINB8 SF3B1 ARID5B DOT1L SLC9C2 BCOR LRP1 AJUBA FLT4 TLR4 CYLC1 MGA BABAM2 SIRPB1 MUS81 NRP1 PIK3CB ING1 PHF6 RAD52 PAX6 FSIP2 ASPM ATRX RO60 PRDM1 CDH11 MMP14 HELQ MLH3 NOTCH2NLA DOCK8 EIF2S2 CNKSR1 NOS3 SYNE1 ARHGAP35 RHEB METTL14 NFE2L2 EEF1A1 SMC1A MYO1B QKI SDHD ZNF217 GIGYF2 SOS1 BRAP CHD8 H2AC17 TDRD10 RPS15 LZTR1 RET ALDH2 RAD54L SDHA KIF13A NCAM1 DNER TAP2 UBE2NL RAD21 ALKBH6 FANCC MYCN KEL MTOR ESR1 ZFP36L1 ZNF471

Column: crc-22-0149-s03.xlsx-Brief_Summary-Gene; crc-22-0149-s03.xlsx-Full_Comparison-Gene
Caption: tumor biopsy (mean 13/biopsy) occurring in 355 panel-targeted genes (Fig. 1; Supplementary Figs. S1–S8; **Supplementary Data S3**)  Spreadsheet of counts of patients with SNV/indel mutations in each gene  Click here for additional data file
Genes (357): KRT5 XRCC5 PPM1D TMEM63A TNFAIP3 CD79B CHRD IRF4 ASXL2 COL6A5 LMAN1 DNMT3A RBM28 SETD2 ITGA4 CD1D HMBS RECQL5 EZH1 NCOA3 SMAD4 NOS1 EMG1 LAMA5 PIK3CB MKI67 SMARCA4 MAP2K4 NEB AXIN1 PREX2 NSD1 MYOCD SETDB1 CTNNB1 KDM1A PCLO LIMCH1 XRCC1 ACVR2B EPHA2 ZBTB20 HDAC4 KRT15 DOT1L EZR ARID1A IWS1 ARHGAP35 IRF2 NOTCH1 RAD50 POLD1 ARID5B AXL H2BC5 TRPA1 FLCN NOS3 GNPTAB EDAR ACAN RAD51B VPS13A TCF12 BIVM EDNRB NF1 CDH1 PLB1 CYP2E1 CADM1 REV3L IGF1R ITGB7 MMP2 ERBB2 XIRP2 PARP4 FEN1 FRMD4A PRKCA CUL1 F5 FAT4 CBLB PTCH1 LARP4B BNC2 TSHZ2 CIC ZNF292 CDKN1B AKT2 CDKN1A CDKN2A FBXW7 TCERG1 ASXL1 NAV3 TDRD15 PTPRS MTOR COL5A1 PTPN14 MMP14 AFDN TSC1 ATP5F1B KLF5 ATAD2 DOCK2 IDH2 RAC1 SESN3 RECQL4 EGFR CNKSR1 FAT1 FLT4 KMT2A FAT3 PBRM1 RNF43 BRINP3 TBL1XR1 CASP8 COL7A1 NIPBL DCC FANCG BRCA1 HPD BRAF PRX PRDM2 CLCN7 ERBB3 SLC26A3 DLC1 ATM MYH6 PIK3CG PLCG2 MMP9 DNAH17 PIK3CA MAP4K3 DDC TNFAIP6 ECPAS RBBP6 COL18A1 GNAS KIF13A TOP3A TP63 ERCC5 MLH1 LRRK2 APC DICER1 ZFHX3 SDK1 SOX9 TCF7L2 RHOA PTGS2 GNAI2 KMT2C MSH6 CDC27 GUSB AXIN2 NFE2L3 SMC3 HCN1 TEK RAD52 ACO1 B4GALT3 KMT2E ABCB11 KLHL8 TP53 TRIO H4C5 DOCK8 BRCA2 TG CIMIP2A ANPEP ESR1 EPHB4 LIFR PIK3R1 MAP7 KRAS OGG1 SWSAP1 PCDHA1 MUC17 NTN4 CCNB2 CSMD3 COL6A3 APAF1 MVP CTCF FANCA AKT1 MLH3 SEPTIN12 XRCC2 GRIA2 PTGS1 ING1 LZTR1 EXT2 ANK3 A2M DMBT1 ALK SMARCC2 KEAP1 PIK3C2G KMT2B EYA4 NRP1 PTPN23 CHD4 SOX17 EP300 ARID2 RHBDF2 ECT2L FOXA2 ALPK2 BRAP HNRNPK SF3B1 HELQ NOTCH2 SOS1 RNF111 KMT2D STAT3 GPC6 ATR ASPM MUC5B FANCE IL33R CP SRCAP KAT2A FGFR2 TET2 SACS EME1 SETBP1 SLC25A13 NLRP3 ACVR2A ANGPT1 CDKN2C DPYD SYNE1 FSIP2 FZD3 DNAH10 CDH3 TLR4 HMCN1 REV1 GNA13 CLIP1 LRIG2 MUC5AC NF2 FHOD1 CREBBP ELF3 CACNA1E PCED1B THBS1 EXO1 EPHA3 MYB MPO CHD8 KDR CUX1 MVK FANCI PPP2R1A LRP1 IL7R MUC16 VWF TBX3 WRN CDC73 NAA25 BIVM-ERCC5 FAS TSC2 TMEM127 STK11 ACVR1B RTEL1 MITF EMSY RET RNF168 NUP210L MECOM IRF6 DAPK1 NDUFB9 SPOP EYS CSDE1 KDM1B PGR RECQL SPEN ARID1B ERBB4 IPO7 RBBP8 BAP1 FBN2 GNB1 EPPK1 FASN DNAH12 QKI CYLD MRE11 SLITRK6 CDK12 TGFBR1 MGA KDM4B GPS2 GLT8D2 RXRA RAD54L CDH11 BCCIP GATA3 MACF1 KCNN3 MSH2 PALB2 MIER3
